Paper: PMC7690463
Source: Rummagene, which extracts columns of genes from supplementary tables. Genes are given as human symbols even where the study used another organism, and not in the table's order.

Column: IJO-68-1750.nxml--Unnamed_0
Caption: analysis of ocular samples were able to identify different biomarkers in various ocular inflammation [**Table 12**]  Personalized proteomics analysis unveiling few biomarkers in uveitis[100117]IL-23, PDGFRb, SCF, TIMP-1, TIMP-2, BMP-4, NGF, IGFBP-2, IL-17R, IL-1RITTRTNF-aIL-6IL 17-A, IL-10
Genes (7): CCL2, IL10, IL15, IL17A, IL1B, IL2, IL6

Column: IJO-68-1750.nxml--Gene
Genes (5): ACO2, APEX1, CPNE1, LMO7, PRDX3
